Paper: PMC9204489
Source: Rummagene, which extracts columns of genes from supplementary tables. Genes are given as human symbols even where the study used another organism, and not in the table's order.

Column: DataSheet1.xlsx-Table_S1-Supplementary_table_S1_Selected_NAFLD-associated_proteins_with_their_functional_annotation
Caption: Click here for additional data file
Genes (84): GSTM1, PRKCA, JAK2, GSS, GSTA1, FGF21, SOD1, AHCY, B3GAT1, SERPINB2, MAPK3, GSTP1, RAG2, ALDH2, SIRT1, ALDH4A1, SREBF1, ALDH1A1, MMP1, SCARB1, PRF1, ATP5F1B, DGAT1, IL3, KLB, TNFRSF1B, GPAT4, TLR4, IL4, EIF2AK1, ALDH1B1, LAMA1, PRKAA1, PPARA, PPARD, IKBKG, ADIPOQ, LDLR, AHR, F2, NFE2L2, PDK4, NR1H4, GSTT1, TGFB1, FOLR2, CYP17A1, ABCC2, NR5A2, ABCB4, CAT, CD14, LEP, LIF, FAS, XBP1, SOD2, PEMT, VLDLR, CYP2E1, SOD3, ADH4, CSF2, MAPK1, PRKACA, ADH1A, GNMT, STC2, NQO1, ERO1A, PRKCD, CYP1A2, PNPLA3, ADH1B, PRKCE, TRIB3, PTEN, ACE, CPT1A, IL1A, ERO1B, DGAT2, TM6SF2, RDX

Column: DataSheet1.xlsx-Table_S2-Supplementary_table_S2_Sequence_of_primers_used_in_Quantitative_real-time_PCR
Caption: Click here for additional data file
Genes (6): PPARG, FASN, NFE2L2, PPARA, CAT, GSTP1

Column: DataSheet1.xlsx-Table_S4-Supplementary_table_S4_Assembled_compound-target_interaction_information_for_selected_flavonoids
Caption: Click here for additional data file
Genes (137): HRH1, HSPA2, CYP1A2, EIF3F, OPRD1, AKT1, CYP2C9, MMP13, MMP2, MTTP, NR1I2, HSD17B1, PTGS1, GSK3B, AKR1C1, CA12, PREP, SLC22A12, EGFR, DRD2, PDGFRB, SLC6A3, ADORA3, TRPC5, ADORA2A, LTA4H, PLA2G1B, HTR2C, GABRA1, CYP2C8, CSNK2B, ADORA1, CLCN3, HMGCR, ATP5F1A, ATP5F1B, PTGER4, GLO1, TOP2A, NCOA1, SOAT1, ESR2, STK17B, MCL1, CA9, CA2, TERT, PPARG, MIF, FNTB, MAOA, SHBG, ALOX5, XDH, CA14, OPRM1, MAOB, AR, AKR1B1, HSP90AA1, PRKCA, NQO1, CYP3A4, CA1, TYR, SELP, ADORA2B, ADRA2C, ESRRG, SQLE, ACTB, ABCC2, UGT3A1, SF3B3, ABCB1, SLC5A2, SLC16A7, PTGS2, CEBPB, AHR, RUVBL2, IDO1, NCOA2, NQO2, ESRRA, CNR1, CYP19A1, TOP1, SLC16A1, HCK, PIK3CG, TTR, ATP5F1C, PDE4A, FDFT1, ESRRB, ABCC1, ACE, ESR1, DRD1, NR3C1, PRKCD, CA6, AQP9, FASN, ALB, HIBCH, SLC23A1, ALDH2, PDE5A, APP, DGAT1, CBR1, SLCO2B1, CSNK2A1, CDK6, UBA1, CA4, ALOX15, SOAT2, AKR1C3, CES1, SLCO1B1, ELANE, ABCG2, SELL, JAK1, PTAFR, PTK2B, PIM1, TNF, CNR2, CYP1B1, KANSL3, GPER1, PTPN1, PDE4B

Column: DataSheet1.xlsx-Table_S5-Unnamed_1
Caption: Click here for additional data file
Genes (61): JAK1, PPARG, GABRA1, AKT1, ESRRA, ESR2, LTA4H, NCOA2, PRKCA, AR, OPRD1, PTGS2, CYP3A4, ACE, NR1I2, PDE5A, TOP1, SELL, ALB, FASN, APP, NCOA1, PTK2B, HSD17B1, TOP2A, MMP2, ESR1, PTPN1, CA9, AKR1C1, NQO1, AHR, GSK3B, ABCB1, HMGCR, ABCC2, ALOX5, TNF, PDE4B, GLO1, NR3C1, ALDH2, CSNK2B, RUVBL2, HRH1, TERT, CYP1A2, MCL1, PTAFR, UBA1, EGFR, ACTB, DGAT1, PDGFRB, PRKCD, HSP90AA1, CEBPB, CDK6, PDE4A, HSPA2, CSNK2A1

Column: DataSheet1.xlsx-Table_S5-Unnamed_3
Caption: Click here for additional data file
Genes (48): LAMA1, PTEN, LDLR, EIF2AK1, GSTA1, SOD2, SERPINB2, NQO1, TNFRSF1B, ALDH1A1, RDX, MAPK3, PPARA, TLR4, FAS, F2, SIRT1, AHR, PRKCD, PRKACA, PDK4, TGFB1, PRKCA, MAPK1, NR1H4, PRKCE, XBP1, JAK2, NR5A2, GSTT1, SREBF1, SOD1, GSTP1, ALDH4A1, TRIB3, PPARD, CPT1A, ADH4, ABCC2, NFE2L2, PRKAA1, STC2, IKBKG, CYP1A2, ACE, DGAT1, CAT, ALDH2
